Gene lists read by software from the paper's tables and supplementary files (Rummagene). Names were converted to human gene symbols, whatever the organism studied; row order is not kept.

Genes (5): ESRRA, PPARA, PPARGC1A, SLC2A4, SLC7A1
Column: ijms-26-08820.nxml-Table_2-Gene

Paper: PMC12470127
